Source: Rummagene, which extracts columns of genes from supplementary tables. Genes are given as human symbols even where the study used another organism, and not in the table's order.

Genes (17): ABL1 ALK BARD1 CCND2 CIC EPHB1 FGF3 GRM3 KDM5A MDM4 NBN NTRK1 PBRM1 PTEN SDHA SUFU ZNF703
Column: 41379_2020_581_MOESM2_ESM.xlsx-Sheet1-Unnamed_0
Caption: MA, USA. The Western Institutional Review Board granted approval for this study (Protocol No. 20**1**)  Supplemental Table 1

Genes (15): ACVR1B BCL2 CCND3 CREBBP EPHB4 FGF4 GSK3B KDM5C MED12 NF1 NTRK2 PDCD1 PTPN11 SDHB SYK
Column: 41379_2020_581_MOESM2_ESM.xlsx-Sheet1-Unnamed_1
Caption: MA, USA. The Western Institutional Review Board granted approval for this study (Protocol No. 20**1**)  Supplemental Table 1

Genes (16): AKT1 BCL2L1 BCR CCNE1 CRKL ERBB2 FGF6 H3-3A KDM6A MEF2B NF2 NUTM1 PDCD1LG2 PTPRO SDHC TBX3
Column: 41379_2020_581_MOESM2_ESM.xlsx-Sheet1-Unnamed_2
Caption: MA, USA. The Western Institutional Review Board granted approval for this study (Protocol No. 20**1**)  Supplemental Table 1

Genes (15): AKT2 BCL2L2 BRAF CD22 CSF1R ERBB3 FGFR1 HDAC1 KDR MEN1 NFE2L2 PDGFRA QKI SDHD TEK
Column: 41379_2020_581_MOESM2_ESM.xlsx-Sheet1-Unnamed_3
Caption: MA, USA. The Western Institutional Review Board granted approval for this study (Protocol No. 20**1**)  Supplemental Table 1

Genes (16): AKT3 BCL6 BRCA1 CD274 CSF3R ERBB4 FGFR2 HGF KEAP1 MERTK NFKBIA PDGFRB RAC1 RAF1 SETD2 TET2
Column: 41379_2020_581_MOESM2_ESM.xlsx-Sheet1-Unnamed_4
Caption: MA, USA. The Western Institutional Review Board granted approval for this study (Protocol No. 20**1**)  Supplemental Table 1

Genes (15): ALK BCOR BRCA2 CD70 CTCF FGFR3 HNF1A KEL MET NKX2-1 PDK1 RAD21 RARA SF3B1 TGFBR2
Column: 41379_2020_581_MOESM2_ESM.xlsx-Sheet1-Unnamed_5
Caption: MA, USA. The Western Institutional Review Board granted approval for this study (Protocol No. 20**1**)  Supplemental Table 1

Genes (16): ALOX12B BCORL1 CD74 CD79A CTNNA1 ERG FGFR4 HRAS KIT MITF NOTCH1 PIK3C2B RAD51 RET SGK1 TIPARP
Column: 41379_2020_581_MOESM2_ESM.xlsx-Sheet1-Unnamed_6
Caption: MA, USA. The Western Institutional Review Board granted approval for this study (Protocol No. 20**1**)  Supplemental Table 1

Genes (16): AMER1 BRAF CD79B CTNNB1 EGFR ERRFI1 FH HSD3B1 KLHL6 MKNK1 NOTCH2 PIK3C2G RAD51B ROS1 SMAD2 TNFAIP3
Column: 41379_2020_581_MOESM2_ESM.xlsx-Sheet1-Unnamed_7
Caption: MA, USA. The Western Institutional Review Board granted approval for this study (Protocol No. 20**1**)  Supplemental Table 1

Genes (16): APC BRCA1 CDC73 CUL3 ESR1 ETV4 FLCN ID3 KMT2A MLH1 NOTCH3 PIK3CA RAD51C RSPO2 SMAD4 TNFRSF14
Column: 41379_2020_581_MOESM2_ESM.xlsx-Sheet1-Unnamed_8
Caption: MA, USA. The Western Institutional Review Board granted approval for this study (Protocol No. 20**1**)  Supplemental Table 1

Genes (16): AR BRCA2 CDH1 CUL4A ETV5 EZH2 FLT1 IDH1 KMT2D MPL NPM1 PIK3CB RAD51D SDC4 SMARCA4 TP53
Column: 41379_2020_581_MOESM2_ESM.xlsx-Sheet1-Unnamed_9
Caption: MA, USA. The Western Institutional Review Board granted approval for this study (Protocol No. 20**1**)  Supplemental Table 1

Genes (16): ARAF BRD4 CDK12 CXCR4 ETV6 FLT3 IDH2 KRAS MRE11 NRAS PIK3R1 RAD52 SLC34A2 SMARCB1 TENT5C TSC1
Column: 41379_2020_581_MOESM2_ESM.xlsx-Sheet1-Unnamed_10
Caption: MA, USA. The Western Institutional Review Board granted approval for this study (Protocol No. 20**1**)  Supplemental Table 1

Genes (15): ARFRP1 BRIP1 CDK4 CYP17A1 EWSR1 FANCA FOXL2 IGF1R LTK MSH2 NT5C2 PIM1 RAD54L SMO TSC2
Column: 41379_2020_581_MOESM2_ESM.xlsx-Sheet1-Unnamed_11
Caption: MA, USA. The Western Institutional Review Board granted approval for this study (Protocol No. 20**1**)  Supplemental Table 1

Genes (15): ARID1A BTG1 CDK6 DAXX EZR FANCC FUBP1 IKBKE LYN MSH3 NTRK1 PMS2 RAF1 SNCAIP TYRO3
Column: 41379_2020_581_MOESM2_ESM.xlsx-Sheet1-Unnamed_12
Caption: MA, USA. The Western Institutional Review Board granted approval for this study (Protocol No. 20**1**)  Supplemental Table 1

Genes (16): ASXL1 BTG2 CDK8 DDR1 FANCG FGFR1 GABRA6 IKZF1 MAF MSH6 NTRK2 POLD1 RARA SOCS1 TMPRSS2 U2AF1
Column: 41379_2020_581_MOESM2_ESM.xlsx-Sheet1-Unnamed_13
Caption: MA, USA. The Western Institutional Review Board granted approval for this study (Protocol No. 20**1**)  Supplemental Table 1

Genes (15): ATM BTK CDKN1A DDR2 FANCL FGFR2 GATA3 INPP4B MAP2K1 MST1R NTRK3 POLE RB1 SOX2 VEGFA
Column: 41379_2020_581_MOESM2_ESM.xlsx-Sheet1-Unnamed_14
Caption: MA, USA. The Western Institutional Review Board granted approval for this study (Protocol No. 20**1**)  Supplemental Table 1

Genes (15): ATR CDKN1B DIS3 EMSY FAS FGFR3 GATA4 IRF2 MAP2K2 MTAP P2RY8 PPARG RBM10 SOX9 VHL
Column: 41379_2020_581_MOESM2_ESM.xlsx-Sheet1-Unnamed_15
Caption: MA, USA. The Western Institutional Review Board granted approval for this study (Protocol No. 20**1**)  Supplemental Table 1

Genes (15): ATRX CALR CDKN2A DNMT3A FBXW7 GATA6 IRF4 KIT MAP2K4 MTOR NSD2 PALB2 PPP2R1A REL SPEN
Column: 41379_2020_581_MOESM2_ESM.xlsx-Sheet1-Unnamed_16
Caption: MA, USA. The Western Institutional Review Board granted approval for this study (Protocol No. 20**1**)  Supplemental Table 1

Genes (15): AURKA CARD11 CDKN2B DOT1L FGF10 GID4 IRS2 KMT2A MAP3K1 MUTYH NSD3 PRDM1 PRKN RET SPOP
Column: 41379_2020_581_MOESM2_ESM.xlsx-Sheet1-Unnamed_17
Caption: MA, USA. The Western Institutional Review Board granted approval for this study (Protocol No. 20**1**)  Supplemental Table 1

Genes (15): AURKB CASP8 CDKN2C EED FGF12 GNA11 JAK1 MAP3K13 MSH2 MYC PARP1 PRKAR1A RICTOR SRC WT1
Column: 41379_2020_581_MOESM2_ESM.xlsx-Sheet1-Unnamed_18
Caption: MA, USA. The Western Institutional Review Board granted approval for this study (Protocol No. 20**1**)  Supplemental Table 1

Genes (15): AXIN1 CBFB CEBPA EGFR FGF14 GNA13 JAK2 MAPK1 MYB MYCL PARP2 PRKCI RNF43 STAG2 XPO1
Column: 41379_2020_581_MOESM2_ESM.xlsx-Sheet1-Unnamed_19
Caption: MA, USA. The Western Institutional Review Board granted approval for this study (Protocol No. 20**1**)  Supplemental Table 1

Genes (15): AXL CBL CHEK1 EP300 FGF19 GNAQ JAK3 MCL1 MYC MYCN PARP3 PRKN ROS1 STAT3 XRCC2
Column: 41379_2020_581_MOESM2_ESM.xlsx-Sheet1-Unnamed_20
Caption: MA, USA. The Western Institutional Review Board granted approval for this study (Protocol No. 20**1**)  Supplemental Table 1

Genes (15): BAP1 CCND1 CHEK2 EPHA3 FGF23 GNAS JUN MDM2 MYD88 NOTCH2 PAX5 PTCH1 RPTOR STK11 ZNF217
Column: 41379_2020_581_MOESM2_ESM.xlsx-Sheet1-Unnamed_21
Caption: MA, USA. The Western Institutional Review Board granted approval for this study (Protocol No. 20**1**)  Supplemental Table 1

Genes (9): APC BRAF CDKN2A CTNNB1 ERBB4 NF1 NRAS PTEN TP53
Column: 41379_2020_Article_581.nxml--Unnamed_0

Paper: PMC7685971
